Paper: PMC8190591
Source: Rummagene, which extracts columns of genes from supplementary tables. Genes are given as human symbols even where the study used another organism, and not in the table's order.

Column: mmc2.xlsx-Table_S4-Table_S4_Up_regulated_genes_in_TARDBP_mutant_axons_252_genes_Related_to_Figure_3B
Caption: were identified based on the selection criteria outlined in the experimental procedures (Figures 3B; **Tables S4**)  Table S4. Upregulated genes in TARDBP-mutant axons (252 genes), related to Figure 3B
Genes (237): ACSBG1, ACTL10, ADRA1A, AJUBA, ALDH1L1, ALG10B, ALOX5, ANKLE1, ANKRD45, ANO7, AOX1, AP1M2, APCDD1, AR, ARHGEF10, ART3, AXIN2, BCAM, BCL11A, C3orf80, C5orf58, CA2, CBLN1, CBLN2, CBLN4, CCDC110, CCDC78, CD163L1, CD302, CD36, CDH10, CDH23, CDH4, CELSR2, CFAP144, CGB7, CILP2, CLSTN2, CLXN, CMBL, CNGA3, CNTNAP3, COL27A1, COL2A1, CRACDL, CSMD1, CTXN3, CXCL3, CYB5D1, DCDC2, DNAH11, DNAH9, DNAJC22, DRAXIN, DYNLRB2, DYRK3, EEPD1, EFCAB12, EN1, ENPP2, EPCIP, EPHA3, ERBB4, FAM181B, FBLN7, FGFR2, FGFR3, FLT4, FOXA1, FOXB1, FOXP4, FRMD4B, FSBP, FZD9, GABRA1, GABRA5, GABRR1, GAD2, GALNT18, GBX2, GDF3, GFAP, GLB1L3, GLRA3, GPR37, GREM1, GREM2, GRID2, HES5, HEY2, HK2, HLA-B, HLA-C, HOXB1, HOXB9, HS6ST1, HSD17B6, HVCN1, HYDIN, IFI35, IFI44L, IGSF8, IRX1, IRX2, ISM2, ITGB5, ITIH2, ITPKB, JAG1, KCND3, KCNG1, KCNIP3, KCNJ10, KCNJ14, KCNN2, KIF19, KIT, LAMB2, LAMB3, LAMP5, LIMCH1, LLGL2, LRP2, LRRC56, LRRC73, MAK, MAP3K8, MAP6D1, MAPK15, METRNL, MORN5, MT1X, MUC20, MYH14, MYO10, MYOM2, NCAN, NEUROD1, NIM1K, NKD2, NOTCH3, OCLN, ODAD4, OLIG1, P3H2, PALD1, PARP12, PAX6, PAX7, PC, PCDH8, PIDD1, PKNOX2, PLCD1, PLEKHG1, PLEKHG4B, PLTP, PLXNC1, POU3F1, POU3F4, PPARGC1A, PRDM8, PREX2, PRX, PTCH1, PTX3, PVALB, RANBP3L, RASA4B, RDH5, RGMA, RGS20, RHBDL3, RHPN2, RND1, RNF103-CHMP3, ROBO3, SALL2, SALL3, SCN4B, SDK2, SEMA3A, SH2D5, SHISA6, SHOX2, SLC12A1, SLC12A2, SLC12A7, SLC1A2, SLC22A23, SLC2A1, SLC30A3, SLC38A3, SLC6A1, SLC7A11, SOX1, SOX13, SPATA13, SPATA9, SPATS2L, SPON2, SPSB2, STAP2, STC2, STEAP2, SYDE1, TAP1, TCEAL6, TCTN2, TEK, TENM3, THBS2, THNSL2, TINCR, TMEM132B, TMEM63A, TNFRSF10C, TSPAN10, TSPAN11, TSTD1, TTC23L, TTLL6, TTYH1, TTYH2, TUNAR, VEPH1, VWCE, WFS1, WNT4, WSCD1, WWC1, WWC2, XYLT2, ZMAT4, ZNF503, ZNF772, ZSCAN1

Column: mmc4.xlsx-Table_S6-Table_S6_Up_regulated_genes_in_TARDBP_mutant_somas_95_genes_Related_to_Figure_3B
Caption: on the selection criteria outlined in the experimental procedures (Figures 3B; Tables S4, S5, **S6**)  Table S6. Upregulated genes in TARDBP-mutant somas (95 genes), related to Figure 3B
Genes (72): ABCC12, ACTN3, ADGRG3, ARMS2, BPIFC, BTLA, CBLN2, CDH23, CHMP4C, CHST13, CMKLR2, CNGA1, CNTN4, CSMD1, CSRP1, DNAJB8, DRAM1, EGFR, EVPL, FNDC9, FOLH1, FOXN4, GABRA6, GBX2, GPR6, GPRIN3, GSTT2B, GUCY1A2, HEPHL1, HPR, HTR5A, IGLL1, IRAK1, IRGC, IRX2, ITGB7, MARVELD3, MLKL, MYH15, NECAB1, NMUR2, NPIPA5, NPIPB9, NPTX1, OLAH, OR11H4, OR2L2, OVOL3, P2RY2, PDCD1, POU5F1B, PPEF2, PPP1R1C, PRTN3, PTX3, RBFOX1, RGS20, RPS28, SLC10A6, SLC39A2, SP8, SPMIP10, SUSD3, SYNDIG1, TAS1R1, TCEAL6, TMC5, TMEM132B, TRIM58, TRIM71, VIPR1, YIPF7

Column: mmc5.xlsx-Table_S7-Table_S7_Down_regulated_genes_in_TARDBP_mutant_somas_136_genes_Related_to_Figure_3B
Caption: selection criteria outlined in the experimental procedures (Figures 3B; Tables S4, S5, S6, and **S7**)  Table S7. Downregulated genes in TARDBP-mutant somas (136 genes), related to Figure 3B
Genes (109): ACCS, ADAMTSL5, ADCYAP1, ADM, ADORA2A, AMIGO2, ARHGAP11B, ATAD3C, BMPR1B, C19orf67, C1QL2, C8orf89, CALCA, CCDC68, CFAP52, CNTN3, COXFA4L2, CPNE8, CRISP2, CX3CR1, CXorf38, DLG2, DOCK5, DUSP9, ENTREP1, ETV7, FAM162A, FGF10, FGF13, GBE1, GCGR, GMFG, HAS1, HR, HS3ST5, HSD17B8, HSPB1, HTR2C, HTR3A, IGFBP2, IL17REL, KCNA5, KCNJ5, KCTD8, KIAA0408, KLHL10, LILRA6, LINGO4, LRRC61, LRRTM1, LYPD6B, MADCAM1, MAP3K15, MCF2, MMP28, MYL5, MYLK3, NAT1, NGB, NOS1, NOSTRIN, NPR1, NUP62CL, ODF1, OTOR, PAQR6, PCDHA13, PCDHGA1, PCDHGA6, PIF1, PILRB, PLCG2, PLK5, PLSCR5, POTEE, PPEF1, PPFIBP2, PPP1R13L, PRDM6, PRLHR, PRPH, PRR16, RIBC1, RIIAD1, RNF182, SCGB1C2, SCN5A, SLC18A1, SLC2A1, SLC30A8, SLC39A5, SLCO1B1, SLCO6A1, SMC1B, SNX7, SPRR2F, STEAP3, SYK, TBX2, TMEM191B, TMEM51, TMPRSS15, TSPEAR, UPB1, VWA5B1, XKR9, ZHX1-C8orf76, ZNF233, ZNF488

Column: mmc3.xlsx-Table_S5-Table_S5_Down_regulated_genes_in_TARDBP_mutant_axons_220_genes_Related_to_Figure_3B
Caption: based on the selection criteria outlined in the experimental procedures (Figures 3B; Tables S4, **S5**)  Table S5. Downregulated genes in TARDBP-mutant axons (220 genes), related to Figure 3B
Genes (191): ABCB1, ACCS, ACOT9, ACP5, ACSL4, ADCYAP1, AMIGO2, AP1S2, APOBEC3B, APOBEC3F, ATG4A, ATP6AP2, BAALC, BATF2, BCL2, BEX2, BEX4, BMP5, C11orf71, CALCA, CASP8, CCDC112, CCDC152, CDKL5, CEP15, CHCHD7, CHGA, CHODL, CLVS2, CNRIP1, CNTNAP5, COLEC11, CORO2A, CRIP2, CYGB, CYRIA, DCX, DDAH1, DMTN, DOC2B, DPYSL3, DRC11, DYNLT2, DYNLT3, EIF1AX, ELAVL4, EMB, EML5, FAR2, FGF10, FGF13, FMN1, GAB2, GABRP, GAP43, GARNL3, GLCCI1, GNG2, GNG8, GPHRB, GPR137C, GRIPAP1, HBEGF, HCN1, HLA-DMB, HMGCLL1, HPRT1, HTATIP2, IAH1, ICA1, IL1RAPL1, IL7, INPP5F, ISG20, JAZF1, KCNJ5, KCNK10, KCNK2, KCNQ5, KIF21A, KIF26A, KLF7, KRABD2, LCA5L, LRCH2, LRRC4C, LRRN3, LYST, MAP1B, MAPK10, MID1IP1, MLLT11, MPV17L, MREG, MTMR7, MUC12, MYRIP, NCAM2, NDRG4, NDUFB11, NFE2, NIPSNAP3A, NIT2, NMRK1, NOS1, NRG1, NTNG1, ODAM, ODF2L, OTUD1, PAK3, PCDH7, PCDHA4, PCDHB9, PCED1B, PCSK6, PDK3, PHOX2A, PHOX2B, PIRT, PKIB, PLP1, PLP2, PLS3, PNPLA4, POTEF, PPIP5K1, PRCD, PRPH, PTGES3L-AARSD1, PTH2R, QRICH2, RAB33A, RAB9B, RAMP1, RBM41, RCAN2, RCCD1, RIIAD1, RNF112, RNF182, SCN9A, SETD9, SFXN3, SGIP1, SLC10A4, SLC18A2, SLC25A14, SLC30A8, SLCO3A1, SLIT3, SNX10, SORCS1, SORCS3, STMN4, STX3, SYAP1, SYT9, TAGLN3, TAS2R14, TCEAL1, TCEAL4, TCEAL7, TCEAL8, TDRD9, TMEFF2, TMEM164, TMEM169, TMEM255B, TMEM45B, TMIE, TMSB15B, TMSB4X, TMX4, TOP6BL, TRAPPC2, TRAPPC6B, TRIM16, TSC22D3, TTL, TTLL11, UCHL1, UNC5A, USP45, VPS13B, ZC2HC1A, ZCCHC18, ZNF283, ZNF365, ZNF429, ZPLD1
